Source: Rummagene, which extracts columns of genes from supplementary tables. Genes are given as human symbols even where the study used another organism, and not in the table's order.

Genes (1288): A1BG, ABCA13, ABCC3, ABCG1, ABCG5, ABHD17C, ACAP1, ACAP2, ACAP3, ACOXL, ACSBG2, ACSL1, ACSL3, ACSS2, ACTA2, ACTB, ACTBL2, ACTG1, ACTN4, ADAM17, ADAMDEC1, ADAMTS20, ADAP1, ADAR, ADCY2, ADGRD1, ADGRV1, ADPGK, ADRM1, AFDN, AFTPH, AGPS, AGRN, AGTPBP1, AGXT, AHNAK, AIFM3, AIRIM, AK7, AKAP11, AKAP4, AKAP6, AKAP8, AKAP8L, AKAP9, ALDH5A1, ALDOA, ALDOB, ALDOC, ALG1, ALKBH1, ALPK2, ALYREF, ANK1, ANKAR, ANKK1, ANKRD11, ANKRD26, ANKS1A, ANO1, ANPEP, ANXA11, ANXA2, ANXA8, ANXA8L1, APBA3, APC2, APEX1, APH1A, APOBEC3B, APOBEC3F, APOL1, APPBP2, AQR, AR, ARFGAP3, ARHGAP35, ARHGAP39, ARHGDIB, ARHGEF18, ARHGEF40, ARHGEF7, ARID1A, ARID1B, ARID2, ARID5A, ARLN, ARMC6, ARSF, ARX, ASAP2, ASB1, ASB12, ASB14, ASH1L, ASPM, ASS1, ATAD2, ATM, ATOSA, ATP13A3, ATP13A5, ATP1B1, ATP1B3, ATP5ME, ATP5MG, ATP6V1H, ATRX, ATXN7, AURKA, AXIN1, AZIN1, B3GALT6, B3GNT3, BAG6, BAIAP2, BAZ1A, BBS10, BBS4, BCL2L12, BCLAF1, BCOR, BICRAL, BID, BKGD, BLTP1, BLTP2, BMAL1, BNC1, BPIFB4, BRCA2, BSN, BTAF1, BTBD16, BTF3L4, BUB1, BZW1, BZW2, C14orf93, C1D, C7, C8orf82, CACNA1H, CACNA1I, CADM2, CAMSAP1, CAMTA1, CAMTA2, CAPN1, CAPZA1, CARMIL1, CAVIN1, CCDC127, CCDC13, CCDC142, CCDC172, CCDC81, CCDC88C, CCNA2, CCNB3, CCND1, CCND2, CCND3, CCNE1, CCPG1, CCT3, CCT5, CCT6A, CCT6B, CCT7, CCT8, CCT8L2, CD109, CD22, CD2AP, CD302, CD9, CDC42BPA, CDC42BPB, CDC42BPG, CDC50A, CDC7, CDH23, CDH3, CDIN1, CDON, CDS1, CEACAM1, CEACAM6, CEACAM8, CEL, CELF1, CEMIP2, CENPE, CEP350, CEP55, CEP68, CEPT1, CERK, CERKL, CERT1, CFAP20DC, CFAP46, CFAP61, CFAP65, CHD7, CHERP, CHMP4B, CHMP7, CHP2, CHPT1, CLCA1, CLCN6, CLDN7, CLEC1A, CLEC2A, CLPB, CLSTN2, CNOT1, CNOT9, CNTNAP1, COBL, COG4, COL10A1, COL19A1, COL26A1, COL5A1, COL5A2, COL9A1, COLEC12, CORO7, CORO7-PAM16, CPD, CPEB2, CPSF1, CPT1A, CRISP1, CRP, CRYBA2, CSE1L, CSMD3, CSNK2B, CSPP1, CSTF1, CTNNA1, CTNNA2, CTNNA3, CTR9, CTSA, CTSC, CTSZ, CTTN, CUL4B, CUX1, CUX2, CYFIP1, CYP21A2, CYP4X1, CYP8B1, CYSLTR2, CYTH1, CYTH2, DAAM1, DAAM2, DBR1, DCAF13, DDHD2, DDO, DDX1, DDX19A, DDX19B, DDX21, DDX47, DDX50, DDX56, DEGS1, DENND1B, DES, DESI2, DGCR2, DGKH, DGKQ, DHCR24, DHRS7C, DHRSX, DHX16, DICER1, DIDO1, DIP2A, DIP2B, DIRAS2, DISP3, DNAH1, DNAH10, DNAH3, DNAJB9, DNAJC13, DNAJC3, DNAJC7, DNAJC8, DNHD1, DNM1L, DNMT1, DNMT3B, DOCK1, DOCK11, DOCK2, DOP1B, DPP9, DPYD, DSC3, DSP, DSPP, DTNBP1, DTWD1, DTX3L, DUSP18, DUSP5, DVL3, DYNC1LI1, DYNC2H1, DYNC2I2, DYNLL1, ECT2, EEF1AKMT3, EEF2, EEPD1, EFEMP1, EFHC1, EFNA1, EIF2A, EIF3C, EIF3CL, EIF3I, EIF3L, EIPR1, ELAPOR2, ELAVL1, ELF3, ELF4, EMILIN2, EML3, EML6, ENTPD5, EP300, EPAS1, EPB41L1, EPB41L2, EPG5, EPM2AIP1, EPPK1, EPRS1, EPX, ERGIC3, ESD, ESF1, ESRP1, ETV1, ETV4, ETV5, ETV6, EWSR1, EXOC3, EXOC4, EXOC6, F2RL2, FAAP100, FAAP24, FAF1, FAM110A, FAM114A2, FAM13C, FAM149B1, FAM171A1, FAM174C, FAM186B, FANCD2, FAR1, FASN, FAT2, FBLN1, FBN3, FBXL13, FBXL2, FBXL20, FBXO22, FBXO33, FBXO40, FCRL5, FDFT1, FDPS, FEN1, FIRRM, FKBP9, FLG, FLNA, FLNB, FMN1, FMNL2, FN1, FNDC7, FNIP1, FOLH1, FOXD1, FOXD4L5, FOXK2, FOXM1, FPGS, FREM1, FRMPD4, FRY, FSCN3, FYRD1, FZD6, FZD7, FZR1, GARRE1, GAS2L3, GBF1, GBP4, GBP6, GBP7, GCA, GCNT1, GFPT1, GGH, GHDC, GIPC3, GLA, GLB1L3, GLG1, GLTPD2, GMNN, GNB5, GNL2, GOLGA1, GOT2, GPAT4, GPHN, GPR137, GPR152, GPR31, GPRC6A, GRAMD2B, GRIA3, GRID2IP, GRIN2B, GRIP1, GRM2, GSTA3, GSTK1, GTSE1, HACL1, HAPLN2, HAPLN3, HAT1, HAUS2, HBA1, HBA2, HBP1, HDAC1, HDAC2, HDAC5, HEATR5B, HERC1, HERC2, HES1, HFE, HGD, HIP1R, HIPK1, HIPK2, HIVEP3, HK2, HLA-A, HLA-B, HLA-C, HLA-E, HLA-F, HLTF, HMCES, HNRNPA0, HNRNPA2B1, HNRNPF, HNRNPK, HNRNPM, HPS3, HR, HSPA14, HSPA8, HSPG2, HTR1E, HTR3D, HTR6, HTRA3, HUNK, HUWE1, IBTK, ICA1, IFI44, IFT27, IGBP1, IKZF3, IL1R2, IL9R, ILDR2, ILF2, INF2, INMT, INTS14, INTS4, INTS8, IQGAP1, ITGA11, ITGA2, ITGA5, ITGAE, ITGB4, ITIH1, ITLN1, ITPK1, ITPR2, ITPR3, ITSN1, ITSN2, JADE2, JAG1, JAM3, JARID2, JMJD1C, JUP, KANK3, KBTBD8, KCNH8, KCNK10, KCNK15, KCNK18, KCTD3, KDM5D, KHDRBS1, KIF17, KIF18B, KIF21A, KIF22, KIF2A, KIF5C, KIT, KIZ, KLF5, KLHL17, KLK1, KLK4, KLK8, KMT2A, KMT2D, KMT2E, KNTC1, KPLCE, KPNA1, KPNA5, KPNA6, KRABD4, KRT19, KRT23, KRT7, KRTAP10-9, LAMA4, LAMC3, LAMP2, LAMTOR5, LARGE2, LARP6, LARS2, LAS1L, LCOR, LDB2, LDB3, LEMD2, LENG8, LEO1, LEPROTL1, LGSN, LMNA, LMNB2, LRFN2, LRP12, LRP1B, LRPAP1, LRRC30, LRRC71, LRRC75A, LRRC8D, LRRK2, LTAP1, LUZP2, LY6G5B, LY6G6F, LY75, LY75-CD302, LYST, MACF1, MAD2L1, MAN2A2, MAP2K4, MAP6D1, MAP9, MAPDA, MASTL, MATN2, MATR3, MBD3, MBNL2, MBOAT1, MBTPS2, MCHR2, MCOLN3, MDH1, MEA1, MED12, MED13, MED15, MED27, MEDAG, METAP1, METTL26, MGA, MGAM, MICAL3, MICU1, MIEF2, MKI67, MKLN1, MMP16, MMUT, MOB1A, MOB1B, MOCS3, MOGS, MORC3, MORF4L1, MORF4L2, MPHOSPH10, MPRIP, MRGPRX3, MRPL2, MRPL21, MRPL27, MRPL49, MRPS17, MRTO4, MS4A15, MSANTD3-TMEFF1, MSH2, MSMO1, MSTN, MTA1, MTCL2, MTMR8, MTNAP1, MUC16, MUC2, MUC4, MUC5B, MXRA7, MYADM, MYBPC2, MYH14, MYH9, MYO15B, MYO16, MYT1L, N4BP1, NADSYN1, NAPB, NAT1, NBN, NBR1, NCAPD2, NCOR2, NDRG1, NDUFA6, NDUFB11, NDUFB6, NDUFS1, NEBL, NECAB3, NELFCD, NELL2, NEUROD4, NFASC, NFATC2IP, NFE2L2, NFIA, NFIX, NIPBL, NLGN3, NLGN4X, NLRP1, NLRP2, NME4, NMRK1, NOD2, NOMO1, NOMO2, NOMO3, NONO, NOP53, NOP58, NOS1, NOS3, NOTCH3, NOTO, NPEPL1, NPEPPS, NPFFR1, NRCAM, NRIP1, NSG1, NT5C2, NT5C3A, NT5C3B, NT5DC3, NTNG1, NUBP2, NUDT16, NUP210, NUP98, NWD1, OBSCN, ODC1, OGDH, OGDHL, OR10AG1, OR10H1, OR10H2, OR10H4, OR11H4, OR2AE1, OR2J2, OR2J3, OR2V1, OR2V2, OR4A16, OR4K13, OR52M1, OR5B2, OR5B21, OR5B3, OR5M1, OR6K2, OR6K3, OR6K6, OR7D4, ORC2, OSBPL9, OSCAR, OSGIN1, OTOF, OTUD7A, OVCH1, P2RX2, P2RY6, P3H2, P4HA2, PALS1, PAN2, PANK1, PANK3, PAPOLA, PAQR5, PARP1, PARP10, PARP14, PARVG, PASD1, PATZ1, PBX1, PCCA, PCDH15, PCDH17, PCDHGA7, PCDHGB4, PCDHGB6, PCLO, PCOLCE2, PCSK5, PCYOX1, PDAP1, PDCD11, PDCD6IP, PDCL3, PDE3A, PDE4B, PDP2, PEAK1, PEAK3, PECR, PELP1, PEX11B, PEX6, PFDN2, PFKFB3, PGA3, PGA4, PGA5, PGM1, PGM5, PHAF1, PHF10, PI4KA, PIAS1, PIAS3, PIGO, PIGS, PIGT, PIK3R2, PIM1, PIM2, PIM3, PITPNM1, PIWIL3, PKHD1, PKM, PKN2, PKN3, PLAAT2, PLAAT3, PLCB2, PLCH1, PLCL2, PLEC, PLEKHB2, PLIN4, PLK1, PLK4, PLK5, PLS1, PLXNA1, PMEPA1, PMF1, PMF1-BGLAP, PNPLA3, POC5, POGK, POLD1, POLE, POLH, POLR1A, POLR2C, POLR2E, POLR2H, POLR3E, PON2, POR, POTEF, POU3F2, POU3F3, PPBP, PPIL2, PPIP5K1, PPIP5K2, PPL, PPM1G, PPP1R2C, PPP2R5C, PPP2R5D, PPP6R3, PQBP1, PRC1, PRDM14, PRDX1, PRDX6, PRKAA1, PRKAR2B, PROSER2, PRPS2, PRRC2B, PRSS37, PRUNE2, PRX, PSMB7, PSMB8, PSMC3, PSMD1, PSMD2, PSME2, PSME3, PSME4, PTBP1, PTBP3, PTCH1, PTPN11, PTPN13, PTPRCAP, PUM1, PYGL, PYROXD1, QSOX1, RAB11A, RAB11B, RAB11FIP4, RABEPK, RABGGTB, RABL6, RAC1, RAC2, RAC3, RAD51, RAD51B, RAD54B, RANBP17, RAPGEF6, RBBP6, RBM3, RBMS2, RBMX, RBMXL1, RBPJ, RCN3, RCOR1, RECQL, REST, RHCE, RHD, RHOU, RHPN1, RICTOR, RIMKLB, RIOK3, RIPK4, RMI2, RNF213, RNF216, RNF40, RO60, ROBO3, ROGDI, RORC, RPA1, RPAP1, RPGRIP1L, RPL13A, RPL23A, RPL24, RPL7L1, RPL9, RPLP2, RPN2, RPP30, RPS13, RPS16, RPS6KA1, RPS6KA3, RPS6KA6, RPSA, RPSA2, RPTOR, RRAGA, RRAGB, RRAGC, RREB1, RRP36, RS1, RTL4, RTTN, RUFY1, RUNX1T1, RYR2, S100A16, SACK1F, SACK1H, SACS, SAGE1, SAMM50, SCAF1, SCARF2, SCLT1, SCNN1A, SCP2, SDE2, SDK1, SEBOX, SEC16A, SEC16B, SEC24B, SECISBP2L, SEMA3G, SERBP1, SERINC3, SERPINA1, SERPINA10, SERPINF2, SET, SETD1B, SETD2, SETD3, SF3B2, SFMBT2, SGSM1, SH3YL1, SHANK2, SHANK3, SHISAL1, SHQ1, SHROOM3, SIPA1L1, SIRAL2, SIRT1, SIRT6, SLC12A4, SLC13A4, SLC1A6, SLC20A1, SLC22A23, SLC25A27, SLC25A32, SLC25A39, SLC2A11, SLC35D2, SLC35G1, SLC35G2, SLC36A3, SLC38A5, SLC39A9, SLC41A2, SLC44A4, SLC6A7, SLC9A8, SLCO1C1, SLFN12, SLIRP, SLK, SMAP2, SMC2, SMPD3, SMU1, SNAP91, SNCG, SNX14, SOAT1, SOWAHC, SOX9, SPAG1, SPATA13, SPATA31D1, SPATA31F1, SPATS2L, SPEF1, SPEG, SPEN, SPINT1, SPOCD1, SPOP, SPTAN1, SPTBN1, SRCIN1, SRD5A1, SREK1, SRM, SRP72, SSTR3, ST7, STAB1, STAG1, STAG2, STARD9, STAT1, STAT2, STAT3, STK11IP, STK17A, STK24, STK25, STK3, STK4, STN1, STRAP, STRIP1, SUGP1, SUN2, SUPT6H, SV2A, SVEP1, SYNE1, SYNRG, SYT16, SYTL2, TADA1, TAF1, TAF15, TAF1L, TAF8, TAPBP, TAS2R5, TASOR, TBC1D10B, TBC1D12, TBC1D21, TBC1D25, TBL1X, TBL1XR1, TBL1Y, TCF7L1, TCP11L1, TCP11L2, TEKT5, TENM3, TENM4, TFAP2E, TFCP2, TFEB, TFRC, TGFA, TGFBRAP1, TGM2, THBS1, THBS2, THBS3, THOC2, TICRR, TIMM22, TIMM50, TKT, TLDC2, TLN1, TLN2, TLR8, TLR9, TMBIM6, TMED10, TMEFF1, TMEM108, TMEM114, TMEM252, TMEM35B, TMEM63B, TMPRSS2, TMX2, TNFSF8, TNPO2, TNRC18, TNS3, TOGARAM1, TOGARAM2, TOMM5, TOP2B, TPR, TRAF6, TRANK1, TRAPPC13, TRAPPC2L, TRAPPC3, TRAPPC4, TRAPPC8, TRIM21, TRIM25, TRIM36, TRIM37, TRIM66, TRIP12, TRPA1, TRPM3, TSEN34, TSG101, TSHR, TSKU, TSLIG3A, TTC13, TTC28, TTF2, TTLL10, TTLL5, TTN, TUBA1C, TUBB, TUBB2A, TUBB2B, TUBB3, TUBB4A, TUBB4B, TUBGCP6, TUFM, TUSC3, TXNRD1, TYRO3, TYSND1, UBA6, UBAP2L, UBE2C, UBE2O, UBE2T, UBE3C, UBR2, UBXN6, UNC13A, UNC45A, UNC5A, UNC79, URB2, URGCP, USH2A, USP34, UTP20, UTP6, UTY, VAV3, VCP, VGLL1, VIRMA, VPS13B, VPS35L, VPS36, VPS37D, VPS51, VSIG2, VSTM4, VWA8, WASF3, WDR27, WDR3, WDR4, WDR64, WDR76, WDR83OS, WIF1, WIPF2, WRNIP1, WSB1, WWC3, XAB2, XPNPEP3, XPOT, XRCC5, YAP1, YIPF3, YIPF7, YJEFN3, YTHDC1, YY1AP1, ZAR1L, ZBBX, ZBTB18, ZBTB7B, ZC3H4, ZCCHC14, ZCRB1, ZFHX3, ZFP36L2, ZFP64, ZFX, ZFY, ZFYVE16, ZFYVE27, ZNF124, ZNF136, ZNF20, ZNF219, ZNF407, ZNF419, ZNF432, ZNF462, ZNF524, ZNF57, ZNF573, ZNF583, ZNF599, ZNF608, ZNF625, ZNF627, ZNF646, ZNF652, ZNF653, ZNF670, ZNF671, ZNF674, ZNF684, ZNF773, ZNF84, ZNF844, ZNF878, ZNF880, ZNG1A, ZNG1B, ZNG1F, ZSCAN18, ZW10, ZXDA, ZXDC
Column: 41467_2020_19141_MOESM3_ESM.xlsx-Pt_MP015_eluted_peptides-Unnamed_2
Caption: The **1**  Supplementary Dataset 1

Genes (1100): A1BG, ABCA13, ABCC3, ABCG1, ABCG5, ABHD17C, ACAP1, ACAP2, ACAP3, ACOXL, ACSBG2, ACSL1, ACSL3, ACSS2, ACTA2, ACTBL2, ACTN4, ADAM17, ADAMDEC1, ADAMTS20, ADAP1, ADAR, ADCY2, ADGRD1, ADGRV1, ADPGK, ADRM1, AFDN, AFTPH, AGPS, AGRN, AGTPBP1, AGXT, AHNAK, AIFM3, AIRIM, AK7, AKAP11, AKAP4, AKAP6, AKAP8, AKAP8L, AKAP9, ALDH5A1, ALDOB, ALKBH1, ALPK2, ALYREF, ANK1, ANKAR, ANKK1, ANKRD11, ANKRD26, ANKS1A, ANO1, ANPEP, ANXA11, APBA3, APC2, APEX1, APH1A, APOL1, APPBP2, AQR, AR, ARFGAP3, ARHGAP35, ARHGAP39, ARHGDIB, ARHGEF18, ARHGEF40, ARHGEF7, ARID1B, ARID2, ARID5A, ARLN, ARMC6, ARSF, ARX, ASAP2, ASB1, ASB14, ASH1L, ASPM, ASS1, ATAD2, ATM, ATOSA, ATP13A3, ATP13A5, ATP1B1, ATP1B3, ATP5ME, ATP5MG, ATP6V1H, ATRX, ATXN7, AURKA, AXIN1, AZIN1, B3GALT6, B3GNT3, BAG6, BAIAP2, BAZ1A, BBS10, BBS4, BCL2L12, BCLAF1, BCOR, BICRAL, BID, BKGD, BLTP1, BLTP2, BMAL1, BNC1, BPIFB4, BRCA2, BSN, BTAF1, BTBD16, BTF3L4, BUB1, BZW1, C14orf93, C1D, C7, C8orf82, CACNA1H, CACNA1I, CADM2, CAMSAP1, CAMTA1, CAMTA2, CAPN1, CAPZA1, CARMIL1, CAVIN1, CCDC127, CCDC13, CCDC142, CCDC172, CCDC81, CCDC88C, CCNA2, CCNB3, CCNE1, CCT5, CCT7, CCT8, CCT8L2, CD109, CD22, CD2AP, CD302, CD9, CDC50A, CDC7, CDH23, CDH3, CDIN1, CDON, CDS1, CEL, CELF1, CEMIP2, CENPE, CEP350, CEP55, CEP68, CERK, CERT1, CFAP20DC, CFAP46, CFAP61, CFAP65, CHD7, CHERP, CHMP4B, CHMP7, CHP2, CLCA1, CLCN6, CLDN7, CLEC1A, CLEC2A, CLPB, CLSTN2, CNOT1, CNOT9, CNTNAP1, COBL, COG4, COL10A1, COL19A1, COL26A1, COL5A1, COL5A2, COL9A1, COLEC12, CPD, CPSF1, CPT1A, CRISP1, CRP, CRYBA2, CSE1L, CSMD3, CSPP1, CSTF1, CTNNA1, CTNNA3, CTR9, CTSA, CTSC, CTSZ, CTTN, CUL4B, CUX1, CYFIP1, CYP21A2, CYP4X1, CYP8B1, CYSLTR2, DAAM1, DAAM2, DBR1, DCAF13, DDHD2, DDO, DDX1, DDX47, DDX56, DEGS1, DENND1B, DES, DESI2, DGCR2, DGKH, DGKQ, DHCR24, DHRS7C, DHRSX, DHX16, DICER1, DIDO1, DIP2A, DIP2B, DIRAS2, DISP3, DNAH1, DNAH10, DNAH3, DNAJB9, DNAJC13, DNAJC3, DNAJC7, DNAJC8, DNHD1, DNM1L, DNMT1, DNMT3B, DOCK11, DOP1B, DPP9, DPYD, DSC3, DSP, DSPP, DTWD1, DTX3L, DUSP18, DUSP5, DVL3, DYNC1LI1, DYNC2H1, DYNC2I2, DYNLL1, ECT2, EEF1AKMT3, EEF2, EEPD1, EFEMP1, EFHC1, EFNA1, EIF2A, EIF3I, EIF3L, EIPR1, ELAVL1, ELF3, ELF4, EMILIN2, EML3, EML6, ENTPD5, EP300, EPAS1, EPG5, EPM2AIP1, EPPK1, EPRS1, EPX, ERGIC3, ESD, ESF1, ESRP1, ETV6, EWSR1, EXOC3, EXOC4, EXOC6, F2RL2, FAAP100, FAAP24, FAF1, FAM110A, FAM114A2, FAM13C, FAM149B1, FAM171A1, FAM174C, FAM186B, FANCD2, FAR1, FASN, FAT2, FBLN1, FBN3, FBXL13, FBXL2, FBXL20, FBXO22, FBXO33, FBXO40, FCRL5, FDFT1, FDPS, FEN1, FIRRM, FLG, FLNA, FLNB, FMN1, FMNL2, FN1, FNDC7, FNIP1, FOLH1, FOXD1, FOXK2, FOXM1, FPGS, FREM1, FRMPD4, FRY, FSCN3, FYRD1, FZD6, FZD7, FZR1, GARRE1, GAS2L3, GBF1, GBP6, GCA, GCNT1, GFPT1, GGH, GIPC3, GLA, GLB1L3, GLG1, GLTPD2, GMNN, GNB5, GNL2, GOLGA1, GOT2, GPHN, GPR137, GPR152, GPR31, GPRC6A, GRAMD2B, GRIA3, GRID2IP, GRIN2B, GRIP1, GRM2, GSTA3, GSTK1, GTSE1, HACL1, HAPLN2, HAPLN3, HAT1, HAUS2, HBP1, HDAC5, HEATR5B, HERC1, HERC2, HES1, HGD, HIP1R, HIPK1, HIPK2, HIVEP3, HK2, HLA-C, HLA-E, HLTF, HMCES, HNRNPA0, HNRNPA2B1, HNRNPF, HNRNPK, HNRNPM, HPS3, HR, HSPA14, HSPA8, HSPG2, HTR1E, HTR3D, HTR6, HTRA3, HUNK, HUWE1, IBTK, ICA1, IFI44, IFT27, IGBP1, IL9R, ILDR2, ILF2, INF2, INMT, INTS14, INTS4, INTS8, IQGAP1, ITGA11, ITGA2, ITGA5, ITGAE, ITGB4, ITIH1, ITLN1, ITPK1, ITPR2, ITPR3, JADE2, JAG1, JAM3, JARID2, JMJD1C, JUP, KANK3, KBTBD8, KCNH8, KCNK10, KCNK15, KCNK18, KCTD3, KDM5D, KHDRBS1, KIF17, KIF18B, KIF21A, KIF22, KIF2A, KIF5C, KIT, KIZ, KLF5, KLHL17, KLK1, KLK4, KLK8, KMT2A, KMT2D, KMT2E, KNTC1, KPLCE, KRT23, KRT7, KRTAP10-9, LAMA4, LAMC3, LAMP2, LAMTOR5, LARGE2, LARP6, LARS2, LAS1L, LDB2, LDB3, LEMD2, LENG8, LEO1, LEPROTL1, LGSN, LMNA, LMNB2, LRFN2, LRP12, LRP1B, LRPAP1, LRRC30, LRRC71, LRRC75A, LRRC8D, LRRK2, LTAP1, LUZP2, LY6G5B, LY6G6F, LYST, MACF1, MAD2L1, MAN2A2, MAP2K4, MAP6D1, MAP9, MAPDA, MASTL, MATN2, MATR3, MBD3, MBNL2, MBOAT1, MBTPS2, MCHR2, MCOLN3, MDH1, MEA1, MED12, MED13, MED15, MED27, MEDAG, METAP1, METTL26, MGA, MGAM, MICAL3, MICU1, MIEF2, MKI67, MKLN1, MMP16, MMUT, MOB1A, MOB1B, MOCS3, MOGS, MORC3, MPHOSPH10, MPRIP, MRGPRX3, MRPL2, MRPL21, MRPL27, MRPS17, MRTO4, MS4A15, MSH2, MSMO1, MSTN, MTA1, MTCL2, MTMR8, MTNAP1, MUC16, MUC2, MUC4, MUC5B, MXRA7, MYADM, MYBPC2, MYH14, MYH9, MYO15B, MYO16, MYT1L, N4BP1, NADSYN1, NAPB, NAT1, NBN, NBR1, NCAPD2, NCOR2, NDRG1, NDUFA6, NDUFB11, NDUFB6, NDUFS1, NEBL, NECAB3, NELFCD, NELL2, NEUROD4, NFATC2IP, NFE2L2, NIPBL, NLRP1, NLRP2, NME4, NMRK1, NOD2, NONO, NOP53, NOP58, NOS1, NOS3, NOTCH3, NOTO, NPEPL1, NPEPPS, NPFFR1, NRIP1, NSG1, NT5C2, NT5C3A, NT5DC3, NTNG1, NUBP2, NUDT16, NUP210, NUP98, NWD1, OBSCN, ODC1, OR10AG1, OR11H4, OR2AE1, OR4A16, OR4K13, OR52M1, OR5B21, OR5M1, OR7D4, ORC2, OSCAR, OSGIN1, OTOF, OTUD7A, OVCH1, P2RX2, P2RY6, P3H2, P4HA2, PALS1, PAN2, PAPOLA, PAQR5, PARP1, PARP10, PARP14, PARVG, PASD1, PATZ1, PBX1, PCCA, PCDH15, PCDH17, PCDHGA7, PCDHGB4, PCDHGB6, PCLO, PCOLCE2, PCSK5, PCYOX1, PDAP1, PDCD11, PDCD6IP, PDCL3, PDE3A, PDP2, PEAK1, PEAK3, PECR, PELP1, PEX11B, PEX6, PFDN2, PFKFB3, PGM1, PGM5, PHAF1, PHF10, PI4KA, PIAS1, PIAS3, PIGO, PIGS, PIGT, PIK3R2, PITPNM1, PIWIL3, PKHD1, PKM, PKN2, PKN3, PLCB2, PLCH1, PLCL2, PLEC, PLEKHB2, PLIN4, PLK1, PLK4, PLK5, PLS1, PLXNA1, PMEPA1, PNPLA3, POC5, POGK, POLD1, POLE, POLH, POLR1A, POLR2C, POLR2E, POLR2H, POLR3E, PON2, POR, POU3F2, POU3F3, PPBP, PPIL2, PPL, PPM1G, PPP1R2C, PPP6R3, PQBP1, PRC1, PRDM14, PRDX1, PRDX6, PRKAA1, PRKAR2B, PROSER2, PRPS2, PRRC2B, PRSS37, PRUNE2, PRX, PSMB7, PSMB8, PSMC3, PSMD1, PSMD2, PSME2, PSME3, PSME4, PTPN11, PTPN13, PTPRCAP, PUM1, PYGL, PYROXD1, QSOX1, RAB11FIP4, RABEPK, RABGGTB, RABL6, RAD51, RAD51B, RAD54B, RANBP17, RAPGEF6, RBBP6, RBM3, RBMS2, RBPJ, RCN3, RCOR1, RECQL, REST, RHOU, RHPN1, RICTOR, RIMKLB, RIOK3, RIPK4, RMI2, RNF213, RNF216, RNF40, RO60, ROBO3, ROGDI, RORC, RPA1, RPAP1, RPGRIP1L, RPL24, RPL7L1, RPL9, RPLP2, RPN2, RPP30, RPS13, RPS16, RPS6KA6, RPTOR, RRAGC, RREB1, RRP36, RS1, RTL4, RTTN, RUFY1, RUNX1T1, RYR2, S100A16, SACK1F, SACK1H, SACS, SAGE1, SAMM50, SCAF1, SCARF2, SCLT1, SCNN1A, SCP2, SDE2, SDK1, SEBOX, SEC16A, SEC16B, SEC24B, SECISBP2L, SEMA3G, SERBP1, SERINC3, SERPINA1, SERPINA10, SERPINF2, SET, SETD1B, SETD2, SETD3, SF3B2, SFMBT2, SGSM1, SH3YL1, SHANK2, SHANK3, SHISAL1, SHQ1, SHROOM3, SIPA1L1, SIRAL2, SIRT6, SLC12A4, SLC13A4, SLC1A6, SLC20A1, SLC22A23, SLC25A27, SLC25A32, SLC25A39, SLC2A11, SLC35D2, SLC35G1, SLC35G2, SLC36A3, SLC38A5, SLC39A9, SLC41A2, SLC44A4, SLC6A7, SLC9A8, SLCO1C1, SLFN12, SLIRP, SLK, SMAP2, SMC2, SMPD3, SMU1, SNAP91, SNCG, SNX14, SOAT1, SOWAHC, SOX9, SPAG1, SPATA13, SPATA31D1, SPATS2L, SPEG, SPEN, SPINT1, SPOCD1, SPOP, SPTAN1, SPTBN1, SRCIN1, SRD5A1, SREK1, SRM, SRP72, SSTR3, STAB1, STAG1, STAG2, STARD9, STAT1, STAT2, STAT3, STK11IP, STK17A, STN1, STRAP, SUGP1, SUN2, SUPT6H, SV2A, SVEP1, SYNE1, SYNRG, SYT16, SYTL2, TADA1, TAF15, TAF8, TAPBP, TAS2R5, TASOR, TBC1D10B, TBC1D12, TBC1D21, TBC1D25, TCF7L1, TCP11L1, TCP11L2, TEKT5, TENM3, TENM4, TFAP2E, TFCP2, TFEB, TFRC, TGFA, TGFBRAP1, TGM2, THBS1, THBS2, THBS3, THOC2, TICRR, TIMM22, TIMM50, TKT, TLDC2, TLN1, TLN2, TLR8, TLR9, TMBIM6, TMED10, TMEM108, TMEM114, TMEM252, TMEM35B, TMEM63B, TMPRSS2, TNFSF8, TNPO2, TNRC18, TNS3, TOGARAM1, TOGARAM2, TOMM5, TOP2B, TPR, TRAF6, TRANK1, TRAPPC13, TRAPPC2L, TRAPPC3, TRAPPC4, TRAPPC8, TRIM21, TRIM25, TRIM36, TRIM37, TRIM66, TRIP12, TRPA1, TRPM3, TSEN34, TSG101, TSHR, TSKU, TSLIG3A, TTC13, TTC28, TTF2, TTLL10, TTLL5, TTN, TUBA1C, TUBGCP6, TUFM, TUSC3, TXNRD1, TYRO3, TYSND1, UBA6, UBAP2L, UBE2C, UBE2O, UBE2T, UBE3C, UBR2, UBXN6, UNC13A, UNC45A, UNC5A, UNC79, URB2, URGCP, USH2A, USP34, UTP20, UTP6, VAV3, VCP, VGLL1, VIRMA, VPS13B, VPS35L, VPS36, VPS37D, VPS51, VSIG2, VSTM4, VWA8, WASF3, WDR27, WDR3, WDR4, WDR64, WDR76, WDR83OS, WIF1, WIPF2, WRNIP1, WSB1, WWC3, XAB2, XPNPEP3, XPOT, XRCC5, YAP1, YIPF3, YIPF7, YJEFN3, YTHDC1, YY1AP1, ZAR1L, ZBBX, ZBTB18, ZC3H4, ZCCHC14, ZCRB1, ZFHX3, ZFP36L2, ZFP64, ZFYVE16, ZFYVE27, ZNF219, ZNF407, ZNF432, ZNF462, ZNF524, ZNF57, ZNF573, ZNF583, ZNF599, ZNF608, ZNF646, ZNF653, ZNF684, ZNF880, ZSCAN18, ZW10, ZXDA, ZXDC
Column: 41467_2020_19141_MOESM3_ESM.xlsx-Pt_MP015_eluted_peptides-Unnamed_5
Caption: The **1**  Supplementary Dataset 1

Genes (569): AACS, ABCA7, ABCB1, ABCB10, ABCB8, ACAP2, ACBD3, ACSS2, ACTB, ACTG1, ACTN4, ADAM17, ADAR, ADD2, ADGRD2, ADGRF1, ADGRV1, ADIPOR1, ADIPOR2, ADRA1A, AHNAK, AKAP9, ALDOA, ALDOB, ALDOC, ANKH, ANKS3, ANKZF1, ANO3, ANO4, ANO5, ANO6, AOAH, APBB1, APC, ARHGAP25, ARID4B, ARSG, ASPHD2, ASXL3, ATP6V1G3, AXIN1, B2M, BAG3, BATF3, BCL11A, BCLAF1, BEND2, BICDL1, BICRAL, BIVM, BIVM-ERCC5, BLTP1, BOD1L1, BPIFA1, BRD10, BSN, C19orf44, C19orf47, C3orf49, CACNA1A, CACNA1S, CAP1, CAPN14, CCDC18, CCDC73, CCDC9, CCKBR, CCR1, CCR2, CCR5, CD86, CDC14A, CDCA3, CDKL5, CECR2, CELF6, CEP126, CEP170, CEP78, CHRNB2, CILK1, CIRBP, CIT, CKAP2, CLCA2, CLCN2, CLCN6, CMTM7, CMYA5, COCH, COL25A1, COL4A3, COL4A4, COL5A1, COL9A3, COX7B, CPS1, CRACD, CRIM1, CT45A1, CT45A2, CT45A3, CT45A5, CT45A6, CTF1, CTNNB1, CWC22, CYB5R1, CYB5R2, CYLC2, CYP4F11, DAB2IP, DCAF13, DCDC2B, DCSTAMP, DCTN2, DDR1, DEFB106A, DEPDC5, DES, DGKK, DHX16, DNAAF5, DNAH1, DNAH2, DNAH8, DNAJC11, DNAJC3, DPH2, DRC10, DTWD1, DUS2, DUSP28, DVL2, DYNC1H1, DYNC2I2, ECT2, EFCAB6, EIF2B4, EIF3D, EIF3I, EIF4G3, ELAPOR2, ELOA2, EPHA5, ERBB3, ERGIC3, ESYT2, ESYT3, EXOC5, F2RL3, F8, FAM221A, FANCB, FAT4, FCGBP, FCHSD1, FCRLB, FES, FIG4, FLNA, FLNC, FMO4, FNBP4, FNDC3B, FNTA, FOXP4, FRMD4A, FRY, FSIP2, FSTL4, FUT9, GALNT2, GAS2L2, GCN1, GFPT1, GLDC, GLP1R, GNG10, GP9, GPBAR1, GPC2, GPHN, GPRC5C, GPX1, GRIP1, GSR, H1-7, HAUS5, HBP1, HCFC1, HDAC5, HDLBP, HEATR1, HES1, HGD, HIGD1A, HK1, HNRNPU, HSPA14, HSPG2, HTR6, IGFN1, INSYN2B, IPO11, ISYNA1, ITGB1, JAKMIP1, JUP, KANSL1, KBTBD3, KIAA0319L, KIAA1586, KLF1, KLF12, KLF2, KLF4, KLF5, KLF7, KLF9, KLRC1, KMT2E, KPNA2, KRT19, LAMA1, LAMA3, LARS1, LDLRAD4, LHX4, LILRA1, LILRA2, LILRA3, LILRA4, LILRA5, LIMCH1, LIN54, LINGO3, LINS1, LPAR4, LPIN1, LRP10, LRP4, LRRC2, LRRC24, LRRC30, LRRC66, LRRK2, LRTM3, LTB4R2, MACF1, MAGI2, MAK, MANBA, MAP3K7, MAP7D2, MAP7D3, MAPKAPK5, MAPRE3, MARF1, MARVELD3, MAST3, MBD3L2, MBD3L3, MBD3L4, MBD3L5, MC5R, MCCC1, MCMBP, MDN1, METTL26, MGAT2, MIA2, MISO1, MKLN1, MLH3, MLXIP, MMS19, MMS22L, MPHOSPH8, MRC2, MROH6, MROH7, MSH4, MTCL3, MTFP1, MTMR9, MTREX, MUC17, MUC20, MYH14, MYO15A, MYO9B, NAMPT, NASP, NDUFS1, NEDD4L, NF1, NIBAN1, NID2, NIF3L1, NIPSNAP3A, NOTCH2, NOTCH4, NPAT, NPHS1, NPTN, NQO1, NT5C2, NUFIP1, ODAM, ODF2L, OFD1, ONECUT1, OPCML, OR6F1, OSGEPL1, OTOG, OTOP1, OTUD7B, PADI1, PCGF3, PCLO, PCMTD2, PCNA, PDE9A, PDP1, PDZD7, PELP1, PGGHG, PGK2, PHF12, PHKA1, PHLDA1, PIAS1, PIEZO2, PIGT, PLAG1, PLBD1, PLCB4, PLCD3, PLCH2, PLCZ1, PLK1, PLXNB2, PLXNC1, PMPCA, PNMA3, POGZ, POTEF, PRAME, PRDM10, PRUNE2, PSD, PSMB6, PTAR1, PTPRZ1, PUM1, PUM2, PXMP2, PXYLP1, PYCR3, PYGB, RAI1, RANBP17, RANGAP1, RBM11, RBM19, RBM22, RBMX, RBMXL1, RELN, RGPD8, RHOF, RIC1, RIPOR2, RNASE7, RNF103, RNF19A, RNF19B, RNF213, RNPC3, ROBO3, RPL10A, RPS15, RPS16, RPSA, RPSA2, RRP15, RRP1B, RTL3, RTL5, SAMD4A, SARAF, SATB1, SDHAF4, SERPINA5, SERPINB12, SERPINB3, SERPINB4, SERPINC1, SERPINE1, SERTAD2, SGSM1, SGSM2, SH3BP2, SHOC2, SIGLEC6, SIRT1, SLC10A6, SLC12A4, SLC12A7, SLC25A21, SLC25A40, SLC25A42, SLC28A2, SLC35A4, SLC35H1, SLC4A1AP, SLC4A8, SLC7A2, SLC7A6, SLC7A7, SLF2, SMAD6, SMC2, SMN1, SMN2, SNAP47, SNCAIP, SORCS1, SORL1, SOWAHB, SOX1, SOX14, SOX2, SOX21, SOX9, SP100, SP140L, SP3, SPAG4, SPATA13, SPATA31F1, SPEF2, SPIRE1, SPTA1, SPTB, SPTBN1, SREBF1, SRP19, SSX5, STAG1, STK17B, STK3, STK4, STX5, SUPT6H, SURF6, SVEP1, SYNGAP1, SYT17, SYTL2, SYTL4, TAPBP, TARBP1, TASP1, TBC1D15, TBC1D9, TBL3, TCF20, TCF3, TENM4, TET2, TFB2M, TFDP1, TFG, TGFA, THOC2, THPO, THYN1, TIGD3, TMC2, TMCO4, TMED10, TMEM135, TMEM145, TMX2, TNC, TNKS, TNRC18, TOM1L1, TOX, TP53I13, TRDN, TRIM16, TRIM21, TRIM25, TRIP11, TSPAN17, TSPOAP1, TSPYL1, TTC13, TTN, TUBB, TUBB2A, TUBB2B, TUBB3, TUBB4B, TUBGCP5, UACA, UCK1, UGP2, UMODL1, UPK1A, USH2A, USP14, USP17L1, USP17L10, USP17L11, USP17L12, USP17L13, USP17L15, USP17L17, USP17L19, USP17L20, USP17L24, USP17L27, USP17L28, USP17L3, USP17L30, USP17L4, USP17L5, USP17L7, USP17L8, USP32, USP40, USP42, USP9X, VGLL1, VPS51, VWA5A, WDR35, WDR73, WNT2, WNT5B, XPO4, XPR1, XXYLT1, YIF1B, YIPF5, YTHDF1, ZC3H8, ZCCHC24, ZFP30, ZFP82, ZIM3, ZNF264, ZNF41, ZNF433, ZNF438, ZNF461, ZNF587, ZNF598, ZNF704, ZNF747, ZNF813, ZNF823, ZPLD1
Column: 41467_2020_19141_MOESM4_ESM.xlsx-Pt_MP081_eluted_peptides-Unnamed_2
Caption: from both PDAC patient-derived organoid cell lines MP015-Org and MP081-Org (Supplementary Data 1 and **2**)  Supplementary Dataset 2

Genes (456): AACS, ABCA7, ABCB1, ABCB10, ABCB8, ACAP2, ACBD3, ACSS2, ACTN4, ADAM17, ADAR, ADD2, ADGRD2, ADGRF1, ADGRV1, ADRA1A, AHNAK, AKAP9, ALDOB, ANKH, ANKS3, ANKZF1, AOAH, APC, ARHGAP25, ARID4B, ARSG, ASPHD2, ASXL3, ATP6V1G3, AXIN1, B2M, BAG3, BATF3, BCL11A, BCLAF1, BEND2, BICDL1, BICRAL, BLTP1, BOD1L1, BPIFA1, BRD10, BSN, C19orf44, C3orf49, CACNA1A, CACNA1S, CAP1, CAPN14, CCDC18, CCDC73, CCDC9, CCKBR, CD86, CDC14A, CDCA3, CECR2, CELF6, CEP126, CEP170, CEP78, CHRNB2, CIRBP, CIT, CKAP2, CLCA2, CLCN2, CMTM7, CMYA5, COCH, COL25A1, COL4A3, COL4A4, COL5A1, COL9A3, COX7B, CPS1, CRACD, CRIM1, CTF1, CTNNB1, CWC22, CYLC2, CYP4F11, DAB2IP, DCAF13, DCDC2B, DCSTAMP, DCTN2, DDR1, DEFB106A, DEPDC5, DES, DGKK, DHX16, DNAH1, DNAH2, DNAH8, DNAJC11, DNAJC3, DPH2, DRC10, DTWD1, DUS2, DUSP28, DVL2, DYNC1H1, DYNC2I2, ECT2, EFCAB6, EIF2B4, EIF3D, EIF3I, EIF4G3, ELOA2, EPHA5, ERBB3, ERGIC3, EXOC5, F2RL3, F8, FAM221A, FANCB, FAT4, FCGBP, FCHSD1, FCRLB, FES, FIG4, FLNA, FLNC, FMO4, FNBP4, FNDC3B, FNTA, FOXP4, FRMD4A, FRY, FSIP2, FSTL4, FUT9, GALNT2, GAS2L2, GCN1, GFPT1, GLDC, GLP1R, GNG10, GP9, GPBAR1, GPC2, GPHN, GPRC5C, GPX1, GRIP1, GSR, H1-7, HAUS5, HBP1, HCFC1, HDAC5, HDLBP, HEATR1, HES1, HGD, HIGD1A, HK1, HNRNPU, HSPA14, HSPG2, HTR6, IGFN1, INSYN2B, ITGB1, JAKMIP1, KANSL1, KBTBD3, KIAA0319L, KIAA1586, KLRC1, KMT2E, KPNA2, LAMA1, LAMA3, LARS1, LDLRAD4, LHX4, LIMCH1, LIN54, LINGO3, LINS1, LPAR4, LPIN1, LRP10, LRP4, LRRC2, LRRC24, LRRC30, LRRC66, LRRK2, LRTM3, LTB4R2, MACF1, MAGI2, MANBA, MAP3K7, MAP7D2, MAP7D3, MAPKAPK5, MAPRE3, MARF1, MARVELD3, MAST3, MC5R, MCCC1, MCMBP, MDN1, METTL26, MGAT2, MIA2, MISO1, MKLN1, MLH3, MLXIP, MMS22L, MPHOSPH8, MRC2, MROH6, MROH7, MSH4, MTCL3, MTFP1, MTMR9, MTREX, MUC17, MUC20, MYH14, MYO15A, MYO9B, NAMPT, NASP, NDUFS1, NEDD4L, NF1, NIBAN1, NID2, NIF3L1, NIPSNAP3A, NOTCH2, NOTCH4, NPAT, NPHS1, NPTN, NQO1, NT5C2, NUFIP1, ODAM, ODF2L, OFD1, ONECUT1, OPCML, OR6F1, OSGEPL1, OTOG, OTOP1, OTUD7B, PADI1, PCGF3, PCLO, PCMTD2, PCNA, PDE9A, PDP1, PDZD7, PGGHG, PGK2, PHF12, PHKA1, PHLDA1, PIAS1, PIEZO2, PIGT, PLAG1, PLBD1, PLCB4, PLCD3, PLCH2, PLK1, PLXNB2, PLXNC1, PMPCA, PNMA3, POGZ, PRAME, PRDM10, PRUNE2, PSMB6, PTAR1, PTPRZ1, PXMP2, PXYLP1, PYCR3, PYGB, RAI1, RANBP17, RANGAP1, RBM11, RBM19, RBM22, RELN, RGPD8, RHOF, RIC1, RIPOR2, RNASE7, RNF103, RNF213, RNPC3, ROBO3, RPL10A, RPS15, RPS16, RRP15, RRP1B, RTL3, RTL5, SAMD4A, SARAF, SATB1, SDHAF4, SERPINA5, SERPINB12, SERPINC1, SERPINE1, SERTAD2, SH3BP2, SHOC2, SIGLEC6, SIRT1, SLC10A6, SLC12A4, SLC12A7, SLC25A21, SLC25A40, SLC25A42, SLC28A2, SLC35A4, SLC35H1, SLC4A1AP, SLC4A8, SLC7A2, SLC7A6, SLC7A7, SLF2, SMAD6, SMC2, SNAP47, SNCAIP, SORCS1, SORL1, SOWAHB, SOX9, SP3, SPAG4, SPATA13, SPEF2, SPIRE1, SPTA1, SPTBN1, SREBF1, SRP19, SSX5, STAG1, STK17B, STX5, SUPT6H, SURF6, SVEP1, SYNGAP1, SYT17, SYTL2, SYTL4, TAPBP, TARBP1, TASP1, TBC1D9, TBL3, TCF20, TCF3, TENM4, TET2, TFB2M, TFG, TGFA, THOC2, THYN1, TIGD3, TMC2, TMCO4, TMED10, TMEM145, TMX2, TNC, TNKS, TNRC18, TOM1L1, TOX, TP53I13, TRDN, TRIM21, TRIM25, TRIP11, TSPAN17, TSPOAP1, TSPYL1, TTC13, TUBGCP5, UACA, UCK1, UGP2, UMODL1, UPK1A, USH2A, USP14, USP32, USP40, USP42, USP9X, VGLL1, VPS51, VWA5A, WDR35, WDR73, WNT2, WNT5B, XPO4, XPR1, XXYLT1, YIF1B, YIPF5, YTHDF1, ZC3H8, ZCCHC24, ZIM3, ZNF264, ZNF41, ZNF433, ZNF438, ZNF587, ZNF598, ZNF704, ZNF747, ZNF813, ZNF823, ZPLD1
Column: 41467_2020_19141_MOESM4_ESM.xlsx-Pt_MP081_eluted_peptides-Unnamed_5
Caption: from both PDAC patient-derived organoid cell lines MP015-Org and MP081-Org (Supplementary Data 1 and **2**)  Supplementary Dataset 2

Paper: PMC7577998
